Paper: PMC7798236
Gene lists read by software from the paper's tables and supplementary files (Rummagene). Names were converted to human gene symbols, whatever the organism studied; row order is not kept.

Column: 12943_2020_1292_MOESM2_ESM.xlsx-Table_S5-Table_S5_List_of_top_50_genes_over-expressed_in_the_immune-enriched_subtype_vs_non-IS_identified_by_Comparative_Marker_Selection_CMS
Caption: expression pattern in 113 NPC samples from the training cohort (Additional file 1: Figure S1–**2**)  Additional file 2: Table S3. GSEA results showing pathways enriched in the immune-enriched subtype vs. non-IS. Table S4. GSEA results showing pathways enriched in E-IS vs. A-IS. Table S5. List of top 50 genes over-expressed in the immune-enriched subtype vs. non-IS identified by Comparative Marker Selection (CMS). Table S6. List of top 50 genes over-expressed in E-IS vs. A-IS identified by Comparative Marker Selection (CMS)
Genes (50): ACP5, C1QC, CARD16, SPI1, ITGB2, PLA2G7, CD4, SLC31A2, C2, CD14, TMEM176B, CSF1R, MNDA, FPR3, LAIR1, CASP1, ADAMDEC1, CTSC, LILRB4, PLEKHO2, SLC7A7, CD68, GRN, CYBB, ARRB2, ABI3, THEMIS2, GBP5, IL10RA, CCR1, TYROBP, STAT1, CD86, MPEG1, GIMAP6, TCN2, GIMAP4, IFI30, CTSS, HAVCR2, C1QA, SLAMF8, GBP1, DOK2, LCP2, MYO1F, AIF1, FCER1G, C3AR1, FGL2

Column: 12943_2020_1292_MOESM2_ESM.xlsx-Table_S6-Table_S6_List_of_top_50_genes_over-expressed_in_E-IS_vs_A-IS_identified_by_Comparative_Marker_Selection_CMS
Genes (50): MFAP2, COL1A1, EMP1, TPM4, MMP11, FURIN, CTSK, COL5A1, BGN, CALD1, FBLN2, LUM, ISLR, AEBP1, MMP2, METRNL, ENG, NBL1, PDLIM7, MYL9, RAB31, MYADM, COL6A1, SULF1, TPM2, PCOLCE, COL6A2, POSTN, COL6A3, COL1A2, FSTL1, EMILIN1, GREM1, MXRA8, PDGFRB, SPON2, COL4A1, SPARC, COL5A2, FILIP1L, COL15A1, CTHRC1, COL3A1, TIMP2, GGT5, ACTN1, PMP22, FN1, COL12A1, COL4A2
